Paper: PMC6710056
Gene lists read by software from the paper's tables and supplementary files (Rummagene). Names were converted to human gene symbols, whatever the organism studied; row order is not kept.

Column: aging-11-102139-s006.xlsx-up_exp_gene_info-gene
Caption: 162 down-regulated genes, 249 methylated down-regulated genes, and 237 methylated up-regulated genes were obtained (**Supplementary Table 7**)
Genes (304): ACTG1 ADAM9 ADAMTSL4 ADK ADPGK AEBP1 AKT1 ALPP ANG ANKRD53 ANTXR2 APOA4 APOBEC3D ARPC1B ARSB ASCL1 ATF5 ATP4B ATP5PB AWAT2 BBOX1 BCAT1 BCL2L14 BMF C1QBP C1QTNF1 C6orf15 C8orf48 CA3 CALD1 CALU CAMP CASP1 CBLL2 CCDC40 CCDC50 CCT6A CCT7 CD248 CD40 CD58 CEACAM8 CENPE CENPK CEP20 CEP70 CHCHD3 CHI3L1 CLU CNIH4 CNOT6 COL18A1 COL6A2 COL8A1 COPZ1 CORO1C COXFA4L2 CPXCR1 CRCP CTSZ DARS1 DDAH2 DGAT2L6 DGUOK DKK1 DMRTB1 DNAI4 DNAJB9 DPYSL3 DSE E2F8 EFEMP1 EFEMP2 EHD2 EIF3M EIF4EBP1 EMILIN2 ENY2 ERBB2 ERH EVC2 EVX2 EXOC3L1 EXOC3L2 EXT2 EYA2 EZH2 F2R FAM162A FANCD2OS FAP FBXO4 FIGLA FKBP10 FOXD3 FOXJ1 FRRS1 FSTL1 FUCA1 FZD7 GALM GALNT5 GATA4 GBGT1 GLB1 GNG11 GNS GSC GSDMD H1-3 H1-5 H2AC14 H2AC16 H2AC17 H2AZ2 H2BC11 H2BC9 H3C11 H3C2 H3C7 H3C8 H4C13 HIBADH HMGN4 HMHB1 HOXB5 HOXB6 HOXC11 HOXC13 HOXC5 HOXC6 HOXC9 HPD IGF2BP3 IGFBP5 IKBIP IL17B IL4 ING3 INMT ITGB5 KARS1 KDELR1 KLK13 LAMA2 LGALS1 LHX9 LIMD1 LOX LOXL3 LPAR6 LRMDA MAB21L1 MAML2 MAP3K1 MBD2 MCM2 MDFI MEOX2 METTL4 MGAT2 MMP14 MOB1A MOV10 MRPL30 MRPL36 MRPS14 MRPS15 MRPS23 MRPS33 MS4A10 MTHFS MTTP NACA NCK1 NEUROG1 NGLY1 NLRP11 NME2 NOP10 NOTCH3 NOX4 NPNT NUP205 NUP35 NUSAP1 ORMDL1 OSTC P3H4 PAK1IP1 PATJ PCDHB7 PDLIM2 PDPN PGGT1B PHLDA1 PITX1 PLA2G12B PLCG2 PLEKHG7 PLK4 PLSCR2 POLR1G PON2 POU5F1B PPIC PPIL1 PRCP PRUNE1 PSMA5 PSMB8 PSMD5 PSME2 PTAFR RACK1 RAMP1 RB1 RBIS RBM12 RBPMS RIN3 RNF135 ROR1 RPA2 RPL35A RPL41 RPL5 RPS3A RRAS RRP36 RSL24D1 RUMY2 RUVBL1 S100A6 S1PR3 SAA2 SCLT1 SDHD SF3B3 SFRP4 SHOX2 SIAH1 SLC2A10 SLC2A2 SLC30A5 SLC39A8 SLC40A1 SLC67A1 SMIM20 SNCAIP SND1 SNRPD2 SNRPF SNTB1 SOCS2 SOX9 SPATA12 SRA1 SRI STK33 TAPBP TBCA TBL2 TCF7L1 TCN2 TEKT3 TFDP1 TGIF2 TICAM2 TIMM8B TLX1 TMEM106A TMEM154 TMEM216 TMEM51 TMEM95 TMT1B TNFRSF19 TP53I3 TSGA13 TSLIG1 UBTD2 UGT1A6 UPP1 USP39 VIM VRK1 WDR38 WDR93 WFDC5 WTAP XRCC2 XRN2 XXYLT1 ZBTB9 ZCCHC9 ZKSCAN7 ZMYND10 ZNF180 ZNF217 ZNF284 ZNF530 ZNF772 ZNF79

Column: aging-11-102139-s006.xlsx-down_exp_gene_info-gene
Caption: 162 down-regulated genes, 249 methylated down-regulated genes, and 237 methylated up-regulated genes were obtained (**Supplementary Table 7**)
Genes (157): AARS1 ABCA3 ADARB2 ADCY5 AGPAT3 AIFM3 AK5 ANKH ANKS1B ANO8 APC2 ARFGEF3 ARHGDIG ARID4A ASPDH ATG9A ATP2C2 ATP8A1 B3GALT2 BLTP1 BMP8A BRSK1 BRSK2 CCNDBP1 CCSER2 CDC42BPB CDK17 CEP290 CES4A CFAP65 CHAD CHGA CNNM4 CRTAC1 CYP11A1 DLG2 DRD5 DUSP26 EDRF1 EID3 EIF3A ELAVL3 EPG5 FABP6 FAM131B FAM131C FAM50B FBRSL1 FEZF2 FLRT1 FTO GFRA1 GIT1 GRIN2C H4C16 HCN2 HEPH HMOX2 HS3ST4 IGIP KBTBD11 KIAA0232 KIF1A KLHL2 KLHL26 LDB1 LRRC24 LRRC4B LRRC8B LY6H MACO1 MAP1LC3A MARK2 MAST3 MLLT6 MYOM1 NAV3 NBAS NCOA7 NECAB1 NECTIN3 NLGN2 NT5C2 NTNG2 NTSR2 PABPC5 PAQR5 PC PCDHA3 PCDHA6 PCDHA7 PCDHGA3 PCDHGA4 PCDHGA7 PCDHGB1 PCDHGB4 PCDHGB5 PCDHGB6 PDE1A PDE6C PENK PHACTR3 PIP4P1 PLIN5 PLPP7 PNPLA7 PPFIA2 PPP1R1B PPP2R2C PRDM2 PRNP PSD2 RAB11FIP4 RALGAPA1 RASAL1 RASGRF1 RPS6KL1 RTN4 RUFY3 S100A1 SCOC SDHA SEC61A2 SELENOM SERPINI1 SHISA7 SLC17A7 SLC22A17 SLC68A1 SNCA SPTB STXBP6 SUPT6H SYT11 SYT15 TACR1 TAFA5 TCP10L THRA TMEFF2 TMEM52 TMEM94 TNRC6C TPD52 TPPP TRAPPC9 TRIM23 USF3 USP20 USP6 WWP1 YOD1 ZFYVE1 ZFYVE21 ZMYND11 ZNF706 ZSCAN18

Column: aging-11-102139-s006.xlsx-up_methy_gene_info-gene
Caption: 162 down-regulated genes, 249 methylated down-regulated genes, and 237 methylated up-regulated genes were obtained (**Supplementary Table 7**)
Genes (230): AARS1 ABCA3 ACTG1 ADAMTSL4 ADARB2 ADCY5 ADK ADPGK AGPAT3 AIFM3 AK5 AKT1 ANG ANKH ANO8 APC2 ARFGEF3 ARID4A ARPC1B ARSB ASPDH ATP2C2 ATP8A1 B3GALT2 BCAT1 BLTP1 BMP8A C8orf48 CA3 CALD1 CCDC50 CCNDBP1 CD40 CDC42BPB CDK17 CENPK CES4A CFAP65 CHAD CHGA CNOT6 COL6A2 COL8A1 COPZ1 CORO1C COXFA4L2 CRTAC1 CTSZ DGUOK DKK1 DLG2 DNAI4 DPYSL3 DRD5 DSE DUSP26 E2F8 EDRF1 EFEMP2 EID3 ELAVL3 EMILIN2 ERH EVC2 EVX2 EXOC3L1 EXOC3L2 EXT2 EYA2 F2R FAM131B FAM131C FAM50B FANCD2OS FBRSL1 FBXO4 FEZF2 FIGLA FLRT1 FOXD3 FSTL1 FTO GATA4 GFRA1 GRIN2C GSC H1-5 H2AC14 H2AC16 H2AC17 H2AZ2 H3C11 H3C2 H3C8 H4C13 H4C16 HCN2 HMGN4 HMOX2 HOXB5 HOXB6 HOXC11 HOXC13 HOXC5 HOXC6 HOXC9 HS3ST4 IGIP ITGB5 KBTBD11 KDELR1 KIF1A KLHL2 KLHL26 KLK13 LDB1 LHX9 LRRC24 LRRC4B LRRC8B LY6H MACO1 MAP3K1 MARK2 MAST3 MDFI METTL4 MGAT2 MOB1A MRPL30 MRPL36 MTHFS MYOM1 NCK1 NCOA7 NECAB1 NEUROG1 NGLY1 NLGN2 NOP10 NPNT NTSR2 NUP35 ORMDL1 PABPC5 PAQR5 PATJ PCDHA3 PCDHA6 PCDHA7 PCDHB7 PCDHGA3 PCDHGA4 PCDHGA7 PCDHGB1 PCDHGB4 PCDHGB5 PCDHGB6 PDE1A PENK PGGT1B PHACTR3 PITX1 PLA2G12B PLCG2 PLIN5 PLK4 PLPP7 PPFIA2 PPIL1 PRDM2 RASAL1 RBM12 RIN3 RNF135 RPA2 RPL35A RPL41 RPS6KL1 RRP36 RTN4 RUFY3 S100A1 S1PR3 SDHA SEC61A2 SELENOM SHISA7 SIAH1 SLC17A7 SLC2A2 SLC40A1 SNCA SND1 SNRPF SOCS2 SPTB SRA1 STXBP6 SYT11 SYT15 TACR1 TAPBP TBL2 TCN2 TEKT3 TFDP1 TGIF2 TICAM2 TLX1 TMEFF2 TMEM216 TMEM52 TMEM95 TPD52 TPPP TRAPPC9 UPP1 USP20 USP39 WTAP WWP1 XRCC2 YOD1 ZFYVE1 ZFYVE21 ZKSCAN7 ZMYND10 ZNF772 ZSCAN18

Column: aging-11-102139-s006.xlsx-down_methy_gene_info-gene
Caption: 162 down-regulated genes, 249 methylated down-regulated genes, and 237 methylated up-regulated genes were obtained (**Supplementary Table 7**)
Genes (231): ADAM9 AEBP1 ALPP ANKRD53 ANKS1B ANTXR2 APOA4 APOBEC3D ARHGDIG ASCL1 ATF5 ATG9A ATP4B ATP5PB AWAT2 BBOX1 BCL2L14 BMF BRSK1 BRSK2 C1QBP C1QTNF1 C6orf15 CALU CAMP CASP1 CBLL2 CCDC40 CCSER2 CCT6A CCT7 CD248 CD58 CEACAM8 CENPE CEP20 CEP290 CEP70 CHCHD3 CHI3L1 CLU CNIH4 CNNM4 COL18A1 CPXCR1 CRCP CYP11A1 DARS1 DDAH2 DGAT2L6 DMRTB1 DNAJB9 EFEMP1 EHD2 EIF3A EIF3M EIF4EBP1 ENY2 EPG5 ERBB2 EZH2 FABP6 FAM162A FAP FKBP10 FOXJ1 FRRS1 FUCA1 FZD7 GALM GALNT5 GBGT1 GIT1 GLB1 GNG11 GNS GSDMD H1-3 H2BC11 H2BC9 H3C7 HEPH HIBADH HMHB1 HPD IGF2BP3 IGFBP5 IKBIP IL17B IL4 ING3 INMT KARS1 KIAA0232 LAMA2 LGALS1 LIMD1 LOX LOXL3 LPAR6 LRMDA MAB21L1 MAML2 MAP1LC3A MBD2 MCM2 MEOX2 MLLT6 MMP14 MOV10 MRPS14 MRPS15 MRPS23 MRPS33 MS4A10 MTTP NACA NAV3 NBAS NECTIN3 NLRP11 NME2 NOTCH3 NOX4 NT5C2 NTNG2 NUP205 NUSAP1 OSTC P3H4 PAK1IP1 PC PDE6C PDLIM2 PDPN PHLDA1 PIP4P1 PLEKHG7 PLSCR2 PNPLA7 POLR1G PON2 POU5F1B PPIC PPP1R1B PPP2R2C PRCP PRNP PRUNE1 PSD2 PSMA5 PSMB8 PSMD5 PSME2 PTAFR RAB11FIP4 RACK1 RALGAPA1 RAMP1 RASGRF1 RB1 RBIS RBPMS ROR1 RPL5 RPS3A RRAS RSL24D1 RUMY2 RUVBL1 S100A6 SAA2 SCLT1 SCOC SDHD SERPINI1 SF3B3 SFRP4 SHOX2 SLC22A17 SLC2A10 SLC30A5 SLC39A8 SLC67A1 SLC68A1 SMIM20 SNCAIP SNRPD2 SNTB1 SOX9 SPATA12 SRI STK33 SUPT6H TAFA5 TBCA TCF7L1 TCP10L THRA TIMM8B TMEM106A TMEM154 TMEM51 TMEM94 TMT1B TNFRSF19 TNRC6C TP53I3 TRIM23 TSGA13 TSLIG1 UBTD2 UGT1A6 USF3 USP6 VIM VRK1 WDR38 WDR93 WFDC5 XRN2 XXYLT1 ZBTB9 ZCCHC9 ZMYND11 ZNF180 ZNF217 ZNF284 ZNF530 ZNF706 ZNF79

Column: aging-11-102139-s005.xlsx-Sheet2-Gene_Symbol
Caption: as a total of 111 high promoter methylation with low gene expression (ES genes) (**Supplementary Table 8**)
Genes (292): AARS1 ABCA3 ADAM9 ADARB2 ADCY5 AEBP1 AGPAT3 AIFM3 AK5 ALPP ANKH ANKRD53 ANO8 ANTXR2 APC2 APOA4 APOBEC3D ARFGEF3 ARID4A ASCL1 ASPDH ATF5 ATP2C2 ATP4B ATP5PB ATP8A1 AWAT2 B3GALT2 BBOX1 BCL2L14 BLTP1 BMF BMP8A C1QBP C1QTNF1 C6orf15 CALU CAMP CASP1 CBLL2 CCDC40 CCNDBP1 CCT6A CCT7 CD248 CD58 CDC42BPB CDK17 CEACAM8 CENPE CEP20 CEP70 CES4A CFAP65 CHAD CHCHD3 CHGA CHI3L1 CLU CNIH4 COL18A1 CPXCR1 CRCP CRTAC1 DARS1 DDAH2 DGAT2L6 DLG2 DMRTB1 DNAJB9 DRD5 DUSP26 EDRF1 EFEMP1 EHD2 EID3 EIF3M EIF4EBP1 ELAVL3 ENY2 ERBB2 EZH2 FAM131B FAM131C FAM162A FAM50B FAP FBRSL1 FEZF2 FKBP10 FLRT1 FOXJ1 FRRS1 FTO FUCA1 FZD7 GALM GALNT5 GBGT1 GFRA1 GLB1 GNG11 GNS GRIN2C GSDMD H1-3 H2BC11 H2BC9 H3C7 H4C16 HCN2 HIBADH HMHB1 HMOX2 HPD HS3ST4 IGF2BP3 IGFBP5 IGIP IKBIP IL17B IL4 ING3 INMT KARS1 KBTBD11 KIF1A KLHL2 KLHL26 LAMA2 LDB1 LGALS1 LIMD1 LOX LOXL3 LPAR6 LRMDA LRRC24 LRRC4B LRRC8B LY6H MAB21L1 MACO1 MAML2 MARK2 MAST3 MBD2 MCM2 MEOX2 MMP14 MOV10 MRPS14 MRPS15 MRPS23 MRPS33 MS4A10 MTTP MYOM1 NACA NCOA7 NECAB1 NLGN2 NLRP11 NME2 NOTCH3 NOX4 NTSR2 NUP205 NUSAP1 OSTC P3H4 PABPC5 PAK1IP1 PAQR5 PCDHA3 PCDHA6 PCDHA7 PCDHGA3 PCDHGA4 PCDHGA7 PCDHGB1 PCDHGB4 PCDHGB5 PCDHGB6 PDE1A PDLIM2 PDPN PENK PHACTR3 PHLDA1 PLEKHG7 PLIN5 PLPP7 PLSCR2 POLR1G PON2 POU5F1B PPFIA2 PPIC PRCP PRDM2 PRUNE1 PSMA5 PSMB8 PSMD5 PSME2 PTAFR RACK1 RAMP1 RASAL1 RB1 RBIS RBPMS ROR1 RPL5 RPS3A RPS6KL1 RRAS RSL24D1 RTN4 RUFY3 RUMY2 RUVBL1 S100A1 S100A6 SAA2 SCLT1 SDHA SDHD SEC61A2 SELENOM SF3B3 SFRP4 SHISA7 SHOX2 SLC17A7 SLC2A10 SLC30A5 SLC39A8 SLC67A1 SMIM20 SNCA SNCAIP SNRPD2 SNTB1 SOX9 SPATA12 SPTB SRI STK33 STXBP6 SYT11 SYT15 TACR1 TBCA TCF7L1 TIMM8B TMEFF2 TMEM106A TMEM154 TMEM51 TMEM52 TMT1B TNFRSF19 TP53I3 TPD52 TPPP TRAPPC9 TSGA13 TSLIG1 UBTD2 UGT1A6 USP20 VIM VRK1 WDR38 WDR93 WFDC5 WWP1 XRN2 XXYLT1 YOD1 ZBTB9 ZCCHC9 ZFYVE1 ZFYVE21 ZNF180 ZNF217 ZNF284 ZNF530 ZNF79 ZSCAN18
